Paper: PMC13604332
Source: Rummagene, which extracts columns of genes from supplementary tables. Genes are given as human symbols even where the study used another organism, and not in the table's order.

Column: v1.xml-Table_1-Gene
Genes (7): CCL2, CXCL1, CXCL10, CXCL3, CXCL8, GAPDH, IL6
